Paper: PMC6294552
Source: Rummagene, which extracts columns of genes from supplementary tables. Genes are given as human symbols even where the study used another organism, and not in the table's order.

Column: elife-38519-supp1.xlsx-Table_S2-Supplementary_File_1_-_Table_2_Cluster_Marker_Genes
Caption: (Figure 1—figure supplement 2I). No mutations in putative off-targets were found in any clone (**Supplementary file 1**)  Table 1: Predicted Ins8 gRNA off-target sites assessed for mutations by Sanger sequencing. Table 2: Single-cell RNA-seq analysis cluster marker genes. Table 3: Differentially expressed genes in beta-like cluster between INS C96R vs INS corrected cells. Table 4: Differentially expressed genes in progenitor cluster between INS C96R vs INS corrected cells.Table 5: Gene Set Enrichment Analysis of INS C96R vs INS corrected cells. Table 6: Gene Ontology Analysis of INS C96R vs INS corrected cells. Table 7: Differentially expressed genes between pseudotime analysis progenitor branches. Table 8: Differentially expressed genes along pseudotime between INS C96R vs INS corrected cells. Table 9: Single-cell RNA-seq reads and quality control statistics
Genes (685): TIMP1, DUT, CMTM6, MAP2, SERPINA1, LCOR, TUBA1C, RABAC1, MOSPD2, DACH1, NKX2-2, USP1, SOX4, PRC1, STMN2, ITGB1, SDF2L1, TMED9, SFPQ, IRF2BPL, ELAPOR1, PRSS23, BARD1, SGCD, KPNB1, RAB15, CPED1, YWHAB, SHCBP1, HADH, ATP6V0D1, H3-3B, HNRNPA3, PAX4, PA2G4, SCNN1A, VPS41, FOXJ2, SPEG, NKAIN4, APCDD1, HLA-A, MAP7D2, UCN, RDX, CKS1B, VIM, UBE2QL1, PIN1, PGAP1, JPT1, GCLC, ASCL1, HMGB1, TRIOBP, ARPP19, BASP1, HOOK3, LSM5, SLC30A8, GPX3, CISD1, ORMDL3, CADPS, AUTS2, MAFA, MNX1, RPS6KA2, ANKFY1, AACS, SVIP, TSPAN1, ERO1B, SAT1, RBMX, PLEKHA5, PSME4, TMEM185A, TRMT5, CFC1, PFN2, GRIN3A, ANXA2, RAB1A, SCARB1, PCP4, TNFRSF21, U2AF2, HMGCS1, MAT2A, PCDH7, DYRK2, TPM3, HMGN2, CCBE1, MLEC, ASIC1, BAZ2B, MAP3K20, DTYMK, RETREG1, KLF13, PLXNA2, KCNIP1, CBX1, SCOC, PCYOX1, HMGA1, IAH1, INA, MACROH2A1, CXXC4, SLC17A6, FCGRT, SMC4, TSC22D1, SEZ6L, IGF2BP3, RIF1, KCTD12, GPC3, CAMK2B, DPP4, NRCAM, GLO1, KCNJ3, MPC1, INS, SEC61B, RRM1, CYB5R1, NUCKS1, BRINP3, ZNF583, CBLN1, ASPH, HOPX, ZNF703, MIS18A, RAB27A, TAX1BP1, TPH1, TIMP2, HS6ST1, PXDN, ARRDC4, BCAT2, KCNK17, CSRP1, SCN3B, PLD5, HNRNPA0, PPIA, ASAP1, STX1A, TSPAN5, LDHA, SIX2, TOP2A, PHC2, RRM2, ID3, TERF1, HNRNPH3, SRP14, CD74, GLIS3, HNRNPD, DCTN3, APOB, ARPC2, CKS2, PFKM, SLC7A8, IFT22, AURKA, ATP6V1B2, PCDH17, SF3B3, PDX1, PDIA4, VTN, SLBP, PRKDC, EIF1AX, UBALD2, CADM1, HNRNPM, AAK1, OST4, PEX26, MIDN, ANP32E, SLC50A1, SV2B, CAMK1D, FEV, CDH1, TMED10, CLU, FAM89B, GOLM1, C5orf63, KIF14, ZFHX3, PDS5A, PAM, CKAP5, PARM1, LY6H, ARMC1, TMEM236, EDARADD, NKX6-1, HIF1A, SYT13, RIMBP2, MANF, SQSTM1, ACLY, PAFAH1B2, TLE3, VLDLR, SH3BGRL3, RASGRP1, GPBAR1, LSM4, MAOA, ITM2A, DENND2A, MME, TUBB2B, CBX5, CENPX, COMMD4, PHACTR4, FKBP10, CKAP2, ALDH1A1, TENM3, TMEM132A, ALDOC, MRTFB, KIF1A, COXFA4, CD59, IDH1, TBC1D10B, SLC38A2, ARHGAP18, PPP1R17, SOX2, GNG4, PTBP1, S100A11, PCBD1, ADCY2, BNIP3, TRIM2, ANKS1B, PBOV1, ONECUT2, P4HB, DPM2, MPLKIP, KIF5C, RUFY3, NT5DC2, RAD21, CDK5R2, PAK3, CD24, IRS2, BTG1, PTGER3, ZNF503, CXCL12, TMSB4X, SHISAL2B, DNAJC12, RNASEH2C, BANF1, LYPLA2, SMARCD2, SIGMAR1, KCTD16, DCX, ASRGL1, SLC39A7, ETNK1, CD68, JUP, STIP1, TUBB4B, MAPRE1, FBRSL1, MAPK3, SCGN, SPOCK1, TM7SF2, CALY, NDUFS1, NTM, IGFBP3, HNRNPA2B1, IDS, NR3C1, ST6GAL1, HMGN1, ENTREP3, AGPAT1, NAPA, BTBD17, FOXA2, HAUS1, HDGF, AKAP12, ATP1B1, ZFYVE16, NFKBIZ, ARX, QDPR, C1QL1, CEP78, MTF2, LMX1A, RSAD2, NEFM, SLC16A11, NUP153, ACVR1B, C4orf46, TFDP1, HMGB3, SLCO3A1, TSPAN2, C12orf75, IQGAP2, XPNPEP1, AKAP9, PCLAF, RIPPLY3, GRB2, KLK10, CRH, H2AX, STMN1, PXMP2, LIPC, ADRA2A, CBX3, KHDRBS3, GNAI2, RTN4RL2, GPAT4, FLYWCH2, AMIGO2, CCDC14, ACTB, NEUROD1, FBXW7, PCNA, MAPKAPK2, IQGAP1, SNX18, MICAL2, MAP1B, PTPRS, YWHAH, FOXRED1, UNC5D, GGCT, HPCA, METTL16, EIF4A1, NRXN2, EBF1, SERPINI1, NFATC2IP, DHRS7, RAMP1, EMB, MSH3, KLHL8, PEBP1, DHFR2, CPEB4, SMC1A, MAGED2, ARFGAP3, RTN4, SORT1, HERPUD1, CCNY, PHGDH, FN1, CHPF, MAD2L1, H2AC6, FIGN, ARFGEF3, RAF1, IGFBP5, NEFL, ZDHHC12, MARCKSL1, APOE, PALS2, EEF1A2, MLLT11, CDKN1A, XPO1, KPNA2, SERINC2, FAM111B, PITHD1, C21orf58, TFF3, DAZAP1, AOPEP, APOOL, IFITM2, ACTN1, CD164, MID1IP1, ANGPT2, LCORL, INSR, WBP1, ARHGDIA, PYY, SQLE, OSBP, PFDN4, NKAIN3, MAOB, HP1BP3, ST3GAL1, USP5, DDX25, HBD, SCAMP5, AMBP, MPP1, PRUNE2, PTMS, GALNT10, SATB1, DNMT1, ALDOA, PRPS2, ANKRD54, MCM3, DHFR, TPD52, CDK6, UBE2B, PMF1, PPP1R3C, PRPH, GCNT1, FMO3, UCP2, ARF5, CDKN2D, SLC25A1, ATF5, LYPD1, RHOBTB3, PRR11, MAGED1, CMIP, GGH, GAP43, LSAMP, HSPA5, ASCL2, UBC, AGT, ITPR3, SLC16A7, ESYT2, KIF3C, REEP1, CHRNA3, PRAG1, IAPP, CENPF, SLC44A1, TPPP3, LMNB2, C1orf122, BRINP1, RANBP1, TGFB2, SIVA1, H2AZ1, IGFBP2, TUBA1B, IGDCC3, STMN3, SERF2, GOT1, PREP, TADA3, TGFBR3, TSPAN7, PDK4, TESC, GNG2, DEK, MGLL, TPR, IGDCC4, PLEKHA1, FGF14, CENPS, MGST1, FASN, FARP1, CNIH2, GTSE1, SMAD9, PARVB, CREB3L1, ARL6IP1, SDHC, CLDND1, HDAC6, CAMK2N2, WEE1, KIF5B, HELLS, SUMO2, SYNJ2, CALM2, SHC1, DYM, ARHGAP5, CTDSPL, MEX3D, TUBA1A, CKAP4, KRT8, SCG2, UBA1, RC3H2, TRMU, GINS2, STC1, ZFP36L2, IGFBP7, GRIA1, MARCKS, ENTPD3, ABLIM1, PLAGL1, IPO9, HTATSF1, SPIB, SDC2, GABBR2, DDC, SLC38A1, IGF2, PDLIM1, ENO1, UQCC2, SPTBN1, PCSK1, TCAF1, CALB2, NAA16, TAGLN2, CFL1, CNPY3, ELAVL3, AGO1, FUBP1, SLF2, TMEM138, PYCR1, CALU, TMCC3, THUMPD3, TRA2B, DYNLL1, GDAP1, TPI1, THSD7A, GLRX3, PARP1, BBLN, XBP1, ERH, BAALC, CYSLTR1, ZC3HAV1, UQCRC1, SPATS2L, SCD, CASZ1, GDF15, SDC4, BTBD3, INSM1, ADAMTS5, TTLL7, RHEB, SLC16A9, RAB3B, RGS16, ILF2, HMGN3, TUBB2A, MCM7, LPCAT1, MPHOSPH9, PAPSS2, RAP2A, AHCY, LOXL4, ID2, FXYD3, TENT5B, SNRPF, KIF1B, ADISSP, TRIM28, TMEM106C, RAB3C, APLP2, PTMA, SMC3, NOP56, ABHD2, UBE2S, B3GAT1, SLC18A1, JAK1, CDC50A, TUBB, FADS1, DLK1, OCIAD2, CSMD3, VCP, COL5A2, SMC2, TMPO, OSBPL8, MCM4, H2AZ2, CXCR4, IRX2, H4C3, NPTX2, UCHL1, MSI2, C12orf57, SUN2, SUZ12, INHBB, CNTNAP2, SETD5, WLS, FXYD6, ETS2, NAPG, LBH, PSMF1, NFASC, RRBP1, EVL, MYO19, UBE2L3, GPI, ANP32B, TMEM37, CXADR, CXCL14, TMSB10, ACVR1C, RASSF6, MSMO1

Column: elife-38519-supp1.xlsx-Table_S2-Unnamed_1
Genes (688): HOPX, PPP1R3C, CFL1, FEV, SOX4, TRMU, GNAI2, ANXA2, PAFAH1B2, KCNJ3, ID3, ONECUT2, OST4, GPI, GRIN3A, MICAL2, NEFM, ASRGL1, MGST1, RSAD2, TMEM106C, NAPG, OCIAD2, TOP2A, TPM3, CENPX, SMC4, UBALD2, ATP6V0D1, MYO19, INA, IAH1, GLO1, UCN, ACTB, MPP1, MSI2, RABAC1, ARFGAP3, AMBP, SERINC2, GGH, ACLY, HLA-A, PCDH7, SIGMAR1, IGDCC3, ARHGDIA, DUT, HMGN1, MAPKAPK2, ELAVL3, NRXN2, AKAP9, CNIH2, NTM, CDK5R2, ARMC1, CDH1, LCOR, ZNF583, CLU, CADPS, IGF2, LOXL4, PFKM, FAM89B, SERPINI1, RASSF6, VIM, GRIA1, TERF1, SLBP, KIF3C, IAPP, TMCC3, SPEG, FADS1, SIVA1, IRX2, STMN2, CD164, OSBPL8, CDKN2D, DLK1, ASPH, ARX, GDAP1, PHGDH, MARCKSL1, KIF5B, EBF1, DDX25, PARVB, COL5A2, SQSTM1, TRIM2, SLC16A9, CXCL12, IRF2BPL, IDS, B3GAT1, SLC18A1, SUMO2, ANKFY1, ZFP36L2, MAPK3, PAM, FOXA2, TMED10, ITM2A, HTATSF1, AGO1, NAPA, BTG1, ETS2, PCSK1, SHC1, INSR, GAP43, KPNB1, NR3C1, CKS1B, NFKBIZ, AOPEP, XBP1, XPO1, KCTD12, RRBP1, SDC4, HNRNPM, SPATS2L, SLC16A7, BAALC, HPCA, FXYD6, H4C3, TENT5B, BTBD3, DPM2, U2AF2, GOT1, FARP1, SFPQ, CALY, STC1, PCLAF, SMAD9, DTYMK, ENTPD3, QDPR, PRC1, SLC25A1, AMIGO2, SORT1, ANP32E, ZDHHC12, IGF2BP3, PRSS23, IGFBP5, PRKDC, PCYOX1, ALDH1A1, MLEC, FLYWCH2, ACTN1, TMEM185A, SDF2L1, CASZ1, PGAP1, PARP1, PHACTR4, ERH, IGFBP7, PDLIM1, STMN3, MAP7D2, CENPS, GCNT1, ASCL1, NKAIN4, SIX2, TPPP3, HDGF, IQGAP1, FUBP1, WBP1, BNIP3, LIPC, BCAT2, TMEM37, HNRNPA3, CCNY, ALDOC, PYY, CALB2, RRM2, PDIA4, SLC44A1, AGPAT1, UBC, TSPAN5, SETD5, RBMX, MCM4, PAPSS2, CAMK2N2, SNX18, PLEKHA5, SDC2, PRAG1, ZFYVE16, RC3H2, SGCD, IRS2, SQLE, RAB3C, TRIOBP, NKX6-1, DAZAP1, CEP78, CCBE1, JAK1, FXYD3, KPNA2, FN1, FCGRT, PBOV1, TFDP1, APLP2, HOOK3, UCP2, DYM, BTBD17, MID1IP1, DPP4, TRA2B, NEUROD1, KCNIP1, CKS2, AGT, RETREG1, ARPC2, CHRNA3, THUMPD3, PHC2, SCGN, PCBD1, RAB1A, TUBB2B, SERPINA1, SHISAL2B, RDX, PRPS2, GCLC, SCAMP5, GLIS3, CKAP5, CRH, WEE1, BANF1, TUBB, TESC, PEBP1, SHCBP1, PTGER3, ORMDL3, SEZ6L, CBX5, IGFBP2, ARHGAP11B, LSAMP, SRP14, ADAMTS5, DEK, ATP1B1, TMPO, APOOL, MAP2, APOE, PYCR1, JPT1, MIDN, KIF1A, FIGN, ALDOA, SMARCD2, ADCY2, GPX3, SCNN1A, HIF1A, RIF1, UBE2B, LMX1A, PDX1, ANKRD54, CD74, KCNK17, INSM1, DDC, UCHL1, RTN4, ADRA2A, CDK6, DACH1, MAGED1, CYB5R1, HDAC6, HMGA1, CMTM6, KCTD16, AURKA, MAT2A, GPAT4, ADISSP, SLCO3A1, MIS18A, PRR11, MSH3, SPOCK1, HELLS, C12orf57, SH3BGRL3, MNX1, VPS41, SCG2, SPIB, ITPR3, FBRSL1, NKAIN3, HMGB1, NAA16, CREB3L1, LDHA, PALM2AKAP2, RNASEH2C, STX1A, GNG2, NUCKS1, MLLT11, ENTREP3, PLEKHA1, KLK10, PTMS, HNRNPA0, XPNPEP1, CLDND1, APCDD1, ARPP19, MANF, SLC7A8, ASAP1, RAB15, SCOC, NPTX2, GNG4, MSMO1, DHFR2, KIF1B, ZFHX3, PFN2, SF3B3, TRIM28, CBLN1, PCDH17, IGFBP3, TPD52, EIF4A1, SUN2, PDS5A, NFASC, EDARADD, EMB, KIF5C, CCDC14, RTN4RL2, CD59, ASCL2, CXCL14, UBE2L3, SDHC, AHCY, BRINP3, TUBB4B, PCNA, FOXJ2, MRTFB, KHDRBS3, DENND2A, SOX2, ABHD2, PTMA, GTSE1, DNAJC12, CTDSPL, INS, GABBR2, FKBP10, BBLN, SLC38A1, GALNT10, CISD1, MAFA, FASN, ARL6IP1, NT5DC2, ACVR1B, PTBP1, TBC1D10B, KLHL8, GINS2, STIP1, DYRK2, H2AZ2, KRT8, MME, TMEM138, RAB3B, CALM2, PPIA, FBXW7, RIMBP2, PREP, CALU, SCARB1, CAMK2B, PCP4, RAD21, SATB1, MAGED2, PAK3, METTL16, TNFRSF21, RRM1, FGF14, UNC5D, ZC3HAV1, ILF2, TSPAN1, SCD, TSPAN7, RPS6KA2, MAPRE1, MAP3K20, PARM1, CDKN1A, DHFR, ERO1B, NOP56, ZNF503, DHRS7, ID2, ANP32B, TPI1, IGDCC4, TUBA1C, ELAPOR1, ARHGAP18, SPTBN1, ACVR1C, OSBP, CADM1, CKAP2, PPP1R17, PFDN4, CD68, CBX3, TUBB2A, MPC1, SLC38A2, SMC2, CXXC4, JUP, DCTN3, CKAP4, LY6H, C1QL1, LYPD1, VLDLR, SYT13, SLC30A8, MAOA, USP5, PLD5, CSMD3, COXFA4, YWHAB, ASIC1, HNRNPH3, TGFBR3, HSPA5, AUTS2, SMC3, PRPH, TMEM236, INHBB, HNRNPA2B1, HMGB3, ITGB1, IFITM2, HP1BP3, SAT1, SV2B, SLC50A1, EEF1A2, PITHD1, ARFGEF3, EIF1AX, TUBA1A, TFF3, NKX2-2, SUZ12, SMC1A, ANGPT2, SNRPF, NEFL, TUBA1B, LBH, PTPRS, GLRX3, CD24, CFC1, ABLIM1, PIN1, NFATC2IP, MCM7, REEP1, PA2G4, GOLM1, ESYT2, TSC22D1, LPCAT1, PMF1, NDUFS1, SEC61B, YWHAH, CDC50A, PDK4, RHEB, GRB2, MPLKIP, C5orf63, PXMP2, AKAP12, SLF2, PSME4, MOSPD2, SYNJ2, HMGN2, UQCRC1, GGCT, CXADR, FOXRED1, TTLL7, GPC3, UBE2S, HS6ST1, RAMP1, TM7SF2, C1orf122, VTN, MAD2L1, TMED9, TLE3, TPH1, RUFY3, RHOBTB3, HNRNPD, RGS16, PLAGL1, TPR, TADA3, CAMK1D, RASGRP1, KIF14, APOB, SVIP, FAM111B, CBX1, IDH1, C21orf58, LSM4, HADH, ATF5, UBA1, IFT22, ETNK1, C12orf75, TSPAN2, HMGCS1, PXDN, WLS, SERF2, CPEB4, CYSLTR1, HMGN3, RAB27A, UQCC2, MACROH2A1, H2AZ1, CMIP, LMNB2, ATP6V1B2, MCM3, GDF15, TENM3, RANBP1, MAP1B, USP1, RAF1, SLC17A6, TIMP2, MARCKS, ARHGAP5, UBE2QL1, SLC39A7, COMMD4, TMEM132A, S100A11, VCP, DNMT1, MEX3D, IQGAP2, P4HB, THSD7A, TMSB10, BASP1, CHPF, TGFB2, ENO1, RIPPLY3, PSMF1, SCN3B, LSM5, BRINP1, H3-3B, TAX1BP1, CSRP1, ZNF703, PRUNE2, HERPUD1, NUP153, ANKS1B, MPHOSPH9, RAP2A, CENPF, GPBAR1, FMO3, LCORL, STMN1, AACS, C4orf46, MAOB, HBD, TIMP1, TCAF1, BARD1, CXCR4, TRMT5, PEX26, AAK1, DCX, EVL, CNTNAP2, CNPY3, PLXNA2, SLC16A11, KLF13, NBL1, H2AC6, HAUS1, NRCAM, CHN2, MTF2, PAX4, CPED1, ARF5, H2AX, ST3GAL1, DYNLL1, TMSB4X, TAGLN2, IPO9, ST6GAL1, MGLL, ARRDC4, BAZ2B, LYPLA2

Column: elife-38519-supp1.xlsx-Table_S3-Supplementary_File_1_-_Table_3_Differentially_expressed_genes_in_beta-like_cluster_between_INS_C96R_vs_INS_corrected
Genes (306): SERINC1, PCYOX1, P4HB, CAT, RPS18, COX6B1, QDPR, SEC31A, ACVR1C, ZKSCAN1, PDCD4, RPS8, PCBP2, LPIN1, GSG1, KRT8, NDUFB10, SMIM26, IER2, RPL7, SOX2, C1orf122, CLU, NPEPPS, NLRP1, ATP6V1A, RPL38, SLC38A1, PREPL, WDPCP, UBE2R2, RPS17, RPS16, NUP107, UBB, TPT1, MAP3K3, PPP2R5E, TUBB2B, YTHDF1, KIF5C, SFPQ, CHCHD2, IFI6, PROZ, REXO2, MACROH2A2, ZNF207, CHD7, LGALS3BP, TBCA, TSTD1, CALY, RPL41, CD74, CHGA, SCGN, H1-10, H4C3, H2AZ1, SCARB2, ZMYND8, RPS9, MLLT11, CAP1, SLIRP, YWHAE, RPL21, CSF3R, SCG3, SCG5, TMEM59, SSBP3, ACVR1B, FLVCR1, RPL3, ANKRD36C, ARX, CNPY2, GABBR2, HEPACAM2, TTR, PARM1, EIF3F, CYB5R1, ENTPD3, COPE, CMC2, EIF5, OAF, FNIP2, RFX6, TNRC6B, HINT1, SDF2L1, RPS11, GLMP, STEEP1, GLG1, LSS, RSPH3, EEF2, YIPF4, HSPA5, PRDX5, ASCL2, N4BP2L2, FTL, PCSK2, GALNT9, ATP5F1E, TRIM33, ATP5MC1, HERPUD1, SLC3A2, INS, CHPF, IGF2, ABLIM1, UNC13A, ZNF395, GAP43, KMT2A, INPP5F, SVIP, SH3KBP1, QPCT, HDAC2, REEP5, RPL8, CANX, FARP1, SPINT2, TPGS2, NEU1, ERO1B, TCAF1, CENPV, ASCL1, ZNF7, CDH1, JMJD6, XIAP, RPL13A, GABRB3, SOX13, RPL19, ARMC9, ATP6V1F, STMN1, MIDN, RPL13, PDIA3, BBLN, TMED10, LRPAP1, TTLL7, TMEM147, ERGIC3, PRRC2C, GNAS, STMN3, KCNK16, MDH2, HMGN1, MGAT4A, MNS1, ARHGEF7, PCP4, INHBB, NEFM, JPT2, LASP1, GSK3B, MIMS2, ESYT2, RPL27, KDELR1, FEV, SPEG, GAPDH, KLF13, PCDH7, RTN4, CCT3, MPLKIP, SEC23A, PSMB4, CSTF3, ZNF770, SDHA, CFC1, GPBAR1, FKBP10, G6PC3, RPS19, CNIH2, RPS6, TMEM258, PDLIM1, IAPP, CHRNA3, PPIB, TOMM5, CRMP1, CFAP36, LMAN1, HM13, GNAQ, IRX2, MTURN, MMAB, C1QL1, FCGRT, CLDN7, VLDLR, PKIB, ZMAT3, TSNAX, CST3, CALU, SSR4, SMPD3, MAPT, GLUL, CADPS, ELAPOR1, PTPRN, CDKN1C, HNRNPD, PHIP, CSNK1E, MAFB, HSP90B1, EIF4H, CS, ALDH3B1, HSPA8, SLC29A4, PSAP, LAMTOR5, ID1, SEC61B, COPB2, TGFBR3, EIF1, PPP1R1A, EI24, PTPRS, PAX6, DHRS7, CD99, CXorf38, BBX, C12orf75, PATZ1, NUCB1, SOX11, MOB3B, TESC, RABAC1, SESTD1, TSC22D1, RPL37A, ZFP36L2, RPS2, NUP62, SERF2, APLP1, STARD10, SEC61G, IYD, SST, MANF, MARCKSL1, RPS4X, TMEM132A, HNRNPA0, CALB2, DDX46, SCIN, UQCRQ, FBXO22, RPS21, RNF150, IFIT1, COL4A2, PPM1A, ATRX, DIS3L, PDIA6, IGDCC3, PAPSS2, CPE, OTUB1, ZNF257, IDH1, RAB10, AKAP9, UCHL1, CD63, PXDN, FTO, ANXA6, DLK1, ID2

Column: elife-38519-supp1.xlsx-Table_S3-Unnamed_1
Genes (319): ATRX, MTURN, FLVCR1, AKAP9, ZNF7, COPB2, UBE2R2, MT-ND2, CHRNA3, ASB3, MT-ATP8, CDH1, ATP5F1E, INS, HMGN1, CNIH2, KCNK16, G6PC3, CFAP36, CALY, KDELR1, KIF5C, TGFBR3, INPP5F, H1-10, REXO2, GLMP, SDHA, DLK1, ANXA6, SOX2, ZNF395, YWHAE, CMC2, CSTF3, LGALS3BP, PCDH7, SMPD3, MT-ND4, SPINT2, ZNF207, ACVR1C, CPE, KMT2A, N4BP2L2, MAFB, ZMAT3, RPS19, SCARB2, DIS3L, H2AZ1, HSPA8, UQCRQ, PSMB4, LAMTOR5, EIF4H, MIMS2, TUBB2B, ALDH3B1, CSNK1E, MOB3B, QDPR, SERF2, MT-CO1, TNRC6B, SCIN, RPS8, PRRC2C, TTLL7, SLIRP, TMEM132A, RPL8, RPS9, MLLT11, TESC, SMIM26, SFPQ, MGAT4A, RPS17, TMEM147, REEP5, MT-CO3, DHRS7, ARHGEF7, NLRP1, NEFM, FCGRT, STMN3, RPS4X, RFX6, PCBP2, PSAP, SDF2L1, PDIA3, DDX46, FTO, RPS6, PXDN, ATP5MC1, PDLIM1, GNAQ, NEU1, ZKSCAN1, BBX, RPL37A, CANX, ZNF257, CAP1, SSR4, ATP6V1A, RPS11, SPEG, MARCKSL1, CLU, CHD7, ABLIM1, CSF3R, CST3, IGF2, GLG1, QPCT, EIF3F, UCHL1, GLUL, CD99, C1orf122, SEC31A, SESTD1, SERINC1, MT-ND4L, ANKRD36C, LMAN1, TBCA, MANF, TSNAX, RTN4, CHCHD2, RPL13, RPL41, RPL3, ZFP36L2, PCSK2, STARD10, RAB10, CCT3, PHIP, SLC38A1, SEC61B, PPP2R5E, NUP62, IER2, SSBP3, TMED10, PPM1A, MDH2, MAPT, CD63, RPL13A, IAPP, TPGS2, KLF13, TCAF1, CHPF, RPL7, SH3KBP1, MT-CO2, CADPS, BBLN, GABBR2, MMAB, APLP1, CLDN7, JMJD6, TOMM5, ZMYND8, C1QL1, PRDX5, FNIP2, IDH1, INHBB, HSPA5, GNAS, SVIP, SCGN, RPL21, PPIB, SLC3A2, RPS18, HEPACAM2, ZNF770, ERGIC3, PTPRS, TMEM258, RPS21, FBXO22, CALU, MT-ND3, IYD, RPL27, IRX2, XIAP, PDIA6, PKIB, CALB2, COX6B1, HNRNPA0, NPEPPS, SLC29A4, PAPSS2, CS, EIF5, PPP1R1A, PDCD4, CAT, RPS16, ID1, JPT2, PATZ1, YTHDF1, UBB, VLDLR, MT-ND1, FARP1, CENPV, SEC23A, CD74, FEV, GALNT9, ESYT2, RPL19, NDUFB10, RABAC1, OAF, LASP1, TTR, MNS1, IFIT1, SST, OTUB1, MAP3K3, H4C3, TSC22D1, TSTD1, PARM1, MPLKIP, RPL38, PCP4, HERPUD1, NUP107, ATP6V1F, ENTPD3, WDPCP, ARMC9, LRPAP1, SEC61G, HNRNPD, SCG3, ARX, CDKN1C, GPBAR1, GAPDH, STMN1, ELAPOR1, ACVR1B, FTL, MACROH2A2, RNF150, PCYOX1, KRT8, P4HB, STEEP1, C12orf75, TMEM59, EIF1, COL4A2, GABRB3, MT-CYB, CFC1, GAP43, ASCL2, ERO1B, SOX13, HINT1, PTPRN, GSK3B, LSS, HDAC2, PREPL, CRMP1, CHGA, MIDN, COPE, YIPF4, RSPH3, SCG5, UNC13A, TPT1, LPIN1, EEF2, TRIM33, SOX11, HSP90B1, CNPY2, PAX6, NUCB1, PROZ, GSG1, MT-ATP6, IGDCC3, FKBP10, MT-ND5, IFI6, CYB5R1, RPS2, HM13, ASCL1, CXorf38, EI24, ID2

Column: elife-38519-supp1.xlsx-Table_S4-Supplementary_File_1_-_Table_4_Differentially_expressed_genes_in_progenitor_cluster_between_INS_C96R_vs_INS_corrected
Genes (443): PCBP1, PAPOLA, ARFGEF3, VPS29, CD46, SUMO2, INA, FOXN3, KRT19, IQGAP1, KIAA0232, SERINC1, ACVR2B, SLC38A1, ATP6V1G1, PTPRT, CALM2, ATP5PB, SLC25A3, HEBP1, IRX3, SOX2, GNAS, CD24, SEC62, AK1, ARID4B, FUNDC2, COMMD6, NDFIP1, TMEM14B, REV3L, RAB7A, IGFBP2, CHMP3, SPCS3, SCRN1, H1-10, CSTB, SET, CD82, PTPRN, AHCYL1, FLVCR1, MAPK3, STARD3NL, RGS2, ATXN7L3B, KIDINS220, GATA6, RPS3, WNK1, YY1, MGLL, HSPA5, TNRC6C, DDX17, FMO3, KMT2C, PTP4A2, SMARCA4, RAMP1, CACNB3, NFKB1, RPS20, TBC1D1, RAB1A, CSDE1, PLCB4, SLC25A5, SYT4, GDF11, COXFA4L3, HNRNPA1, BBX, FGF14, ZKSCAN1, IGFBP3, NTM, SERINC2, PTP4A1, PFN2, POLDIP3, RHEB, TMEM59, ZBTB20, UBB, TMEM45B, GPR82, NOPCHAP1, RUSF1, IER3IP1, SPTBN1, RPS9, CALR, ADGRG4, ATP9A, RBX1, PTPN2, PGF, MTMR2, ATP13A3, PROX1, NUMA1, HMGN2, UBE2R2, INHBB, EIF4H, RBP1, CLIC1, PPM1G, VIL1, FOXA1, MBP, IDH1, RPL27, GNB1, C5orf24, LAPTM4A, GCLC, HACD3, GALNT13, RAB3B, RPL29, GSTP1, PREPL, OXA1L, RPS18, ATP1A1, RPRD1B, EIF4G2, SRP14, GAPDH, CDH2, RPS27, DNAJB1, SPIN1, RDH10, MNX1, SRSF11, RIMBP2, LDLRAP1, CAPZB, KLF13, SEPHS2, RTN4RL2, RDH11, UBA52, AFF4, SNRPG, ATP6V0E1, SRSF9, RASSF6, AGO1, ANXA5, TTR, EIF5, APLP1, HMGB1, PLD3, OAZ2, TNRC6B, RPS17, PCMT1, MARCKS, SOBP, APP, DDC, USHBP1, MAFB, C12orf75, CLEC16A, CAPNS1, LDOC1, CCND2, CRLS1, UBE2D3, ERO1B, SCOC, LCORL, MYLIP, MAS1, DENND4C, HNRNPDL, FOS, CLSTN2, TAGLN2, RNASEK, H2AZ1, MARCKSL1, CALB2, PCDH9, YBX1, JUN, MYH10, DCAF7, TSPAN13, CD59, ZNF395, YWHAZ, GPX3, SOX11, BMP7, TMED4, SLC25A1, CD74, BAG1, MAGEL2, TADA3, RBBP4, PLXNA2, PRDX2, ADCY2, SCP2, CLTC, SNAP25, ZFHX3, FOXO1, RPS5, RAB2A, GPRC5C, LRPAP1, SLAMF6, IDS, APPL1, BTG1, SLCO3A1, RBBP6, RPL7, SEM1, MTCH1, DCAF16, VPS36, BRI3BP, ID1, MDK, H2AZ2, VPS35, SEC23A, FTL, HNRNPK, BPTF, PAPSS1, TPD52, PROZ, ABCC8, IGF2R, ACTR2, FLOT1, ZNF843, SPOCK1, TUSC3, CEP350, DTD1, EMC10, FOXA2, GPC3, UBE2Q1, BTG2, RPL35, ARL6IP5, SYT13, AMBP, CBLN1, MPC2, SFPQ, PLEKHM1, SMARCC1, TUBB, DSP, SEC61B, GLUL, CNIH2, PPP6R2, MSANTD4, TMED2, HSP90AA1, IGFBP5, RPL3, FOXP1, PRLHR, ZFAND5, METTL6, CAMK1D, ADRA2A, AZIN1, HIF1A, VTA1, WAC, TM9SF2, CIAO2A, STC1, GASK1B, ARL6IP1, TBCC, RAB14, COL5A2, USP8, SEPTIN2, ARL1, DPH3, SP140L, DENND2A, UCHL1, WFDC2, SLC16A7, PPP1R1A, IRF2BP2, FKBP1A, C1QL1, EPM2AIP1, DYNC1I2, KHDRBS1, B2M, SMAD5, SLC29A4, ZDHHC17, CBX6, CACNA2D1, PHIP, H4C3, EGR1, SYNCRIP, MAP4K4, HDLBP, FKBP4, DLK1, SCAMP5, PLEKHA6, PRAG1, CAP1, COPB1, PTPRS, HNRNPA0, IER2, PGAP1, MORF4L1, TSPYL4, PTTG1IP, HP1BP3, CD200, ANXA4, CHGB, DNAJA1, ID2, ARMC9, EID1, TMEM176A, NEFM, ASCL1, PKM, SIM1, NPC2, DDX1, TRIOBP, MAGEF1, KLHL42, ITM2B, RFX6, PIP4P1, DNER, SST, MIMS2, SLK, GOLM1, ATG3, TCAF1, SRP9, ACTR3, CHGA, FKBP3, TNFSF10, BAZ2B, APLP2, OAZ1, CDHR3, SLC22A17, PLPP3, BAZ1B, ZBED5, TCFL5, IRX2, KRTCAP2, GNA12, H3-3A, TPH1, FN1, KCTD12, C11orf58, FTH1, ZBP1, HES1, SMIM32, STARD10, HEMK1, PFKM, TOMM7, RPL22, HNRNPH2, TMEM51, RTL8B, KCNIP1, TMEM14C, CDK2AP1, MRFAP1, ZNF503, ERH, EEF2, H2BC8, TMA7, SMPD3, PARP1, SESN3, H3-3B, RBM15B, LTAP1, ATP1B1, SMARCA2, EEF1A2, NGRN, NKX2-2, PCDH17, ATP6V1B2, BANF1, SOX4, TSC22D1, RFK, ID3, MEST, EIF4EBP2, GCH1, SNRPB, RPL18, PPDPF, GAS7, DDX5, INS, STXBP1, METRN, MAOB, EPCAM, P3H4, HMGN3

Column: elife-38519-supp1.xlsx-Table_S4-Unnamed_1
Genes (453): TMA7, VTA1, CDH2, VIL1, AK1, UBE2Q1, FOS, SLC25A1, IQGAP1, PCMT1, BPTF, KIDINS220, MT-ND2, SYT4, TNFSF10, UBA52, STC1, TMED2, IDS, RASSF6, ARL6IP1, YWHAZ, C12orf75, MT-CO2, ERH, HNRNPK, MAS1, CHMP3, SIM1, RPL27, RPS3, KLF13, AHCYL1, INHBB, GCH1, TNRC6C, CBLN1, ATP6V1B2, APLP2, POLDIP3, ZBED5, GPR82, FTH1, TCFL5, GLUL, RTN4RL2, B2M, ANXA5, BBX, PTPN2, SLC38A1, PLCB4, ARMC9, C1QL1, ZNF843, EIF4H, IGF2R, GATA6, ASCL1, KMT2C, RAB3B, LDLRAP1, BTG1, PFKM, ID3, RNASEK, RBP1, RDH10, MT-CYB, EEF1A2, PRAG1, STARD10, RPS18, NFKB1, LDOC1, APP, CD24, RUSF1, AFF4, RPL35, GPX3, TMEM51, HP1BP3, SMPD3, UBE2D3, SOBP, METRN, CLIC1, FOXN3, WFDC2, TBCC, SEPHS2, BANF1, IGFBP5, BAZ2B, PTTG1IP, SYNCRIP, CIAO2A, TMEM59, HACD3, MAFB, FN1, DYNC1I2, RAB7A, STXBP1, IRX3, HES1, KIAA0232, CLSTN2, USHBP1, IER3IP1, TPD52, TPH1, EEF2, MARCKS, CD74, VPS36, SST, GSTP1, RDH11, RPRD1B, MTCH1, NGRN, KCNIP1, EIF5, H4C3, RPL7, HIF1A, PHIP, HNRNPA0, SNRPG, NEFM, ARFGEF3, RIMBP2, ZBP1, RPL3, ZBTB20, DDX1, COPB1, PTP4A2, RAB2A, MT-CO1, HNRNPH2, SCP2, SMARCA2, CCND2, RBM15B, AGO1, OXA1L, MT-ND4, FLVCR1, ID2, CALR, PREPL, CDHR3, TAGLN2, GNB1, ZDHHC17, LAPTM4A, KRT19, ATXN7L3B, RPS17, PGAP1, PTPRN, PLPP3, SOX4, COMMD6, VPS35, BTG2, PLXNA2, ARL6IP5, LRPAP1, PROX1, LTAP1, SP140L, YBX1, BRI3BP, RPS27, IDH1, ADRA2A, H2AZ1, METTL6, SLC16A7, IGFBP3, TMED4, AZIN1, PARP1, CD200, TUSC3, HEMK1, HMGB1, CSTB, PAPOLA, RBX1, SEC61B, TRIOBP, SEC23A, RBBP6, MAGEF1, PLEKHA6, PALM2AKAP2, CHGB, TMEM176A, HEBP1, ATP5PB, SESN3, RBBP4, ID1, TOMM7, SEC62, SMARCC1, MAOB, RPS20, EPCAM, HSP90AA1, RHEB, FUNDC2, CSDE1, IGFBP2, MNX1, SNAP25, MT-CO3, ZNF503, PIP4P1, ACTR2, PTP4A1, MYLIP, PKM, MT-ND5, CBX6, BAG1, LCORL, FTL, PLD3, DLK1, RAMP1, UBB, IRF2BP2, IER2, SMARCA4, HMGN2, ZFHX3, CD82, EPM2AIP1, RFK, GAS7, KLHL42, INS, SUMO2, PPP6R2, MDK, SERINC2, CAMK1D, ACVR2B, MAP4K4, NOPCHAP1, SERINC1, GPRC5C, COXFA4L3, CAPZB, MRFAP1, MT-ATP8, EMC10, ITM2B, SLC22A17, SMAD5, C5orf24, MTMR2, ZKSCAN1, PTPRT, RAB14, UCHL1, DPH3, TMEM45B, AMBP, CAPNS1, GDF11, RFX6, TSC22D1, DDX5, SOX2, MT-ND1, SRP14, ATP6V1G1, CD46, TBC1D1, PPDPF, SLC25A5, H2AZ2, SCOC, RPL22, YY1, TM9SF2, EIF4G2, PGF, GOLM1, SLC25A3, GASK1B, SET, CALM2, PTPRS, SEM1, PROZ, CNIH2, APLP1, SPIN1, ADCY2, KHDRBS1, IRX2, TMEM14B, INA, RAB1A, RPL29, SYT13, SFPQ, BAZ1B, DENND2A, OAZ1, VPS29, CDK2AP1, EIF4EBP2, NPC2, RPL18, ATP13A3, HNRNPA1, PCDH17, FKBP1A, FGF14, WNK1, MARCKSL1, NKX2-2, PRDX2, SRSF11, C11orf58, MT-ND3, SCAMP5, ATP9A, HNRNPDL, STARD3NL, EID1, MYH10, PFN2, GNA12, ATP1B1, GPC3, DNAJA1, TMEM14C, PCBP1, APPL1, ATP1A1, WAC, SLAMF6, GCLC, DDX17, GNAS, TSPAN13, SPTBN1, UBE2R2, CRLS1, CD59, PAPSS1, CALB2, ZFAND5, MORF4L1, DTD1, CACNB3, GAPDH, NTM, ATP6V0E1, SCRN1, KRTCAP2, P3H4, PLEKHM1, FKBP4, SRP9, ADGRG4, ABCC8, TSPYL4, CEP350, SRSF9, RTL8B, HMGN3, FOXP1, CLTC, USP8, DSP, REV3L, SLK, FKBP3, TTR, HSPA5, MSANTD4, PPM1G, SOX11, FMO3, MPC2, H3-3B, FLOT1, BMP7, DENND4C, TADA3, H1-10, TNRC6B, PCDH9, NUMA1, RGS2, GALNT13, SPCS3, SPOCK1, COL5A2, SLC29A4, MGLL, CAP1, ATG3, ACTR3, CHGA, ANXA4, MT-ND4L, TCAF1, FOXA2, MBP, RPS5, JUN, CACNA2D1, KCTD12, RPS9, MAGEL2, DNER, DDC, EGR1, ZNF395, CLEC16A, DNAJB1, SLCO3A1, ARID4B, FOXO1, MT-ATP6, MAPK3, MIMS2, FOXA1, ARL1, PRLHR, MEST, ERO1B, TUBB, NDFIP1, SNRPB, HDLBP, OAZ2, H3-3A, PPP1R1A, DCAF16, DCAF7

Column: elife-38519-supp1.xlsx-Table_S7-Unnamed_5
Genes (97): PDIA6, PCSK2, LPP, VIM, HES1, TFF3, ADCY1, ANXA2, INS, AMBP, COL5A2, KCND3, MXRA7, C1QL1, MME, ACVR1C, GOT2, COL4A2, PSME4, IDH1, SOX2, SYT13, PAX6, LYZ, CMTM8, MAOB, PYY, CYB5D1, MT1F, S100A6, SMIM19, CLDN18, TCOF1, GPX3, RGS2, NEUROD1, WLS, CD74, RAB3C, HOPX, ST18, GCG, DLK1, BAMBI, IGFBP5, MAP3K20, FXYD2, LGALS3BP, PTPRN, ZNF592, GP2, ANPEP, RBP1, GPC3, XKR7, MRPS23, SPOCK1, PROX1, FTL, ADRA2A, TFF1, REEP5, TMOD1, SYNDIG1, SLIT1, TRPS1, SAT1, ITM2A, DIXDC1, PHETA1, DUSP22, KCNIP1, VPS39, PFN2, BRINP3, GOLM1, CHGA, CNTNAP2, SCD, PPP1R17, FEV, ARHGAP5, DIP2B, IGF2, GGCT, CXCL12, IAPP, UBFD1, GCLC, SLC22A5, TOR2A, MT-CO1, H2BC5, STC1, PRSS23, SRP14, PSMD11

Column: elife-38519-supp1.xlsx-Table_S7-Unnamed_6
Genes (96): ADRA2A, COL5A2, SRP14, ZNF592, ST18, SLIT1, XKR7, KCND3, KCNIP1, UBFD1, ARHGAP5, LGALS3BP, IGF2, CXCL12, C1QL1, SPOCK1, FTL, RBP1, GOT2, CHGA, PSMD11, CMTM8, SOX2, PDIA6, S100A6, CD74, PFN2, ADCY1, PAX6, PTPRN, FEV, MT1F, DIP2B, FXYD2, TRPS1, TOR2A, PYY, BAMBI, GP2, RAB3C, MME, IAPP, VPS39, H2BC5, AMBP, LYZ, REEP5, TFF1, CYB5D1, ANXA2, SAT1, TFF3, WLS, ANPEP, NEUROD1, GPC3, CLDN18, MAP3K20, PSME4, ITM2A, GGCT, SMIM19, VIM, SCD, STC1, MAOB, PRSS23, SYNDIG1, COL4A2, MRPS23, IGFBP5, CNTNAP2, MXRA7, SLC22A5, HOPX, IDH1, SYT13, GCLC, GPX3, DIXDC1, PHETA1, TCOF1, DUSP22, LPP, INS, RGS2, PROX1, ACVR1C, PCSK2, DLK1, TMOD1, HES1, GCG, BRINP3, GOLM1, PPP1R17

Column: elife-38519-supp1.xlsx-Table_S8-Supplementary_File_1_-_Table_8_Differentially_Expressed_Genes_along_Pseudotime_between_INS_C96R_vs_INS_corrected
Genes (230): PCDH17, KHDRBS3, UCN3, GAST, SLC39A9, KCNIP1, PTPRS, KLF13, ADAMTS9, NEDD4L, DDC, TMEM132A, SYT4, CRIM1, RGS2, PIGK, PAPSS2, REXO2, CTSZ, C1GALT1, NRXN2, KCTD12, COL5A2, SEC61B, LOXL4, SCG5, IGF2, VIM, TATDN2, ABLIM1, CBLN1, ZDHHC5, PYY, CLU, GNAS, CDKN1C, SDF2L1, SEPHS2, CXCR4, TRAK2, PRKAR1A, IRX3, PCDH10, ADCY2, ADCY1, TMEM97, SHISAL2B, OTUB1, ELAPOR1, SOX2, PXN, GPBAR1, MYDGF, DDX17, SVIP, SLC16A11, CXCL14, HES1, SCGN, IGFBP7, DCC, GLUL, AMBP, ID2, GLRX3, TFAM, AKR1C2, LMAN1, PPP1R17, IGDCC3, SLC18A1, BTG1, ID3, TPD52, GPX3, ANKRD52, OGA, TESC, ZNF703, TNFSF10, CLDN18, ADISSP, TNRC6C, MORN4, NR0B2, SH3KBP1, PCSK2, GCG, GC, BTBD17, APLP1, VTN, CD24, MAFB, ADD3, FN1, ASIC1, CHRNA3, INS, SLCO3A1, FTL, RCN1, GOLM1, SGCD, RBBP4, PSME4, IGDCC4, PLXNA2, LNPEP, SPEG, ZFHX3, CRIP2, SYT13, ZDHHC9, VWA5A, HSP90B1, C1orf122, NR3C1, CD81, CYB5R1, SPINK1, PAQR8, SST, GAP43, TMEM59, STC1, P4HB, PDIA6, SPINT2, PITHD1, SMARCA2, H3-3B, TMED10, ARX, TMEM258, VCAN, LIPC, DSP, SEC23B, GPX2, ARID4A, IDH1, RAB26, CD74, PRSS23, GPC3, PAPPA2, FOXN2, PRPH, RAPGEF5, KIF5C, PSMD11, SPOCK1, HADH, TOX3, CHGA, CFC1, CNIH2, RPS19, CALY, MSANTD4, SLC16A9, SLC29A1, MAOB, ERO1B, GABARAPL1, DIXDC1, TFF1, CALB2, LYPD1, TSPAN9, ENTPD3, SLC17A6, PXDN, AGT, NEFM, APOOL, GSTA1, AUTS2, AKR1C1, RNF220, TGFBR3, PCSK1, TNFRSF21, LCORL, HSPA5, CXCL12, TUNAR, PCYOX1, MGLL, GABBR2, HCN1, PCP4, ACVR1C, SOX4, RAB3B, TTR, NEFL, TMEM176A, ITM2A, AQP3, IGFBP3, NTM, AMIGO2, REEP5, NBN, TBCA, PARM1, TPH1, IAPP, FEV, GP2, SLC30A8, CPE, RTN4, PCBP2, NEUROD1, PAM, ID1, FRY, TGFB2, TENM3, RAB1A, RGS4, IGFBP5, CD99, DLK1, CADM1, KRTCAP2, YIPF2

Column: elife-38519-supp1.xlsx-Table_S8-Unnamed_1
Genes (235): CXCL12, CNIH2, NR3C1, PSMD11, SVIP, SLCO3A1, CRIP2, CLU, BTG1, TNFSF10, PXDN, SPINK1, PCSK1, PCP4, SLC17A6, AGT, KRTCAP2, MT-ND5, PAPPA2, RPS19, DSP, PAQR8, GLUL, CDKN1C, TENM3, CTSZ, FRY, RAB3B, ZNF703, CD99, PAPSS2, GC, TFF1, GOLM1, PRPH, ARID4A, PYY, SYT13, LOXL4, HCN1, HES1, VIM, IAPP, TMEM59, RGS2, SHISAL2B, SLC29A1, RAPGEF5, KCNIP1, ID2, SPEG, CD81, HSP90B1, ELAPOR1, PCDH10, TNFRSF21, NEFL, KHDRBS3, LNPEP, UCN3, DDX17, PARM1, TBCA, MGLL, OGA, GCG, RGS4, CADM1, GSTA1, LMAN1, TSPAN9, C1GALT1, SH3KBP1, SOX4, RCN1, CD24, H3-3B, PCBP2, DDC, GLRX3, NR0B2, ADAMTS9, ADISSP, ASIC1, TMEM132A, CHGA, MAFB, SLC39A9, PAM, VWA5A, PSME4, IGDCC4, BTBD17, IGFBP5, MORN4, PXN, PIGK, AMIGO2, DCC, LCORL, ACVR1C, SPINT2, TGFBR3, CHN2, GP2, SEPHS2, TMEM97, YIPF2, ID1, GAST, SEC61B, SST, TATDN2, ADCY2, OTUB1, CBLN1, CYB5R1, VTN, CFC1, SLC18A1, APLP1, COL5A2, SPOCK1, CXCR4, PDIA6, TMEM258, CLDN18, RAB1A, RNF220, HSPA5, MT-ND3, INS, TPD52, TRAK2, MAOB, SCG5, ADCY1, FTL, NEDD4L, GPX3, IGDCC3, FEV, AMBP, PLXNA2, ITM2A, NEUROD1, C1orf122, GABBR2, ANKRD52, MYDGF, GPBAR1, GPC3, LIPC, SOX2, KCTD12, PITHD1, FOXN2, CRIM1, STC1, GNAS, CD74, CALY, SDF2L1, SEC23B, CPE, SLC30A8, SGCD, GPX2, AQP3, GABARAPL1, GAP43, NRXN2, IGF2, PCSK2, ENTPD3, TUNAR, RTN4, IRX3, SCGN, SLC16A9, PCDH17, TTR, DLK1, AKR1C2, FN1, VCAN, TOX3, ERO1B, NBN, AUTS2, REXO2, KIF5C, TNRC6C, HADH, ABLIM1, PRKAR1A, CALB2, ZDHHC9, SLC16A11, APOOL, CHRNA3, IGFBP7, ADD3, AKR1C1, ZFHX3, MSANTD4, LYPD1, TGFB2, KLF13, REEP5, NEFM, ID3, RAB26, PALM2AKAP2, IDH1, CXCL14, IGFBP3, NTM, DIXDC1, TPH1, TFAM, ARX, PPP1R17, TESC, SYT4, PTPRS, SMARCA2, MT-ATP8, TMEM176A, P4HB, RBBP4, TMED10, PRSS23, PCYOX1, ZDHHC5
